Paper: PMC6338789
Gene lists read by software from the paper's tables and supplementary files (Rummagene). Names were converted to human gene symbols, whatever the organism studied; row order is not kept.

Column: 41467_2018_8242_MOESM10_ESM.xlsx-Downregulated_targets-Supplementary_Data_3_HySp5_and_ZfSp5_direct_transcriptional_targets_and_associated_gene_ontology_terms; 41467_2018_8242_MOESM10_ESM.xlsx-Downregulated_targets-Unnamed_1
Caption: Supplementary Data 3
Genes (151): ADAM10 TRAF4 IBA57 TNIK RIPK1 MGAT1 CALM1 DYRK1B RRM2B RAB2A DUSP16 ZC3H4 PMAIP1 PPP2R2A BCL9 CKAP4 MAPK11 SLC29A2 FERMT2 UBQLN4 RIOK3 APPL1 LMO7 PTPN12 CASP3 ODC1 HIVEP1 CBX3 GMPS TWSG1 DDB2 TTLL12 ATIC SOX12 CCDC82 GPSM2 ACO1 ASCC3 EPB41L5 TARS3 DEK CCDC8 MAP3K21 PYGL PRMT2IP CAMKK1 BAIAP2L1 ERF ZBTB4 PHF10 PDXDC1 POU3F2 CAPN1 SERTAD2 MIDN LRRC42 CLN6 SQSTM1 WDR82 CTC1 CORO1C LBR KHNYN MAP1B UBIAD1 SIN3A ISYNA1 RANBP17 VCL KANK2 CYB5R1 HNRNPU CTNNA1 SETD7 BCL11A CBX2 ZBTB44 MAP4K4 SMG1 NPHP3 MAPK12 UBR5 LASP1 PIAS3 JAK1 TYRO3 SGTB PPP3CA CTBP2 KLF10 HDDC2 MICAL1 INIP SKAP2 SLC37A4 LIMS1 NFATC4 PBX1 USB1 UNC5B FBXO17 PCYOX1 PEA15 NBEAL2 KLHL22 CUL1 CASP9 POGK BAHD1 TSPAN17 FGFR3 TRIM13 PARP1 GADD45A SUPT20H MTAP NAB2 ADCY3 RHOC GABARAP AVL9 SMARCC2 VKORC1L1 LMNB1 PGAP6 HDAC11 IGF2BP1 HNRNPDL METAP1 TPM4 ZIC5 ACTR3 LSM14B DCAF5 SEC63 PBX3 ATXN7L3 CEP55 ARHGEF2 MYO1C CMTM3 KLF3 DPY19L1 RUSC1 HMGN1 HP1BP3 FOXF2 ANLN NECTIN3 MCOLN3 SALL2

Column: 41467_2018_8242_MOESM10_ESM.xlsx-Downregulated_targets-Unnamed_2; 41467_2018_8242_MOESM10_ESM.xlsx-Downregulated_targets-Unnamed_3
Caption: Supplementary Data 3
Genes (82): RCOR3 PHLDA3 BHLHE40 CDC25B ZBTB18 SLC38A2 SLC3A2 USP22 KBTBD2 KLF12 AKT3 DYNLL2 CSNK2A2 HOXD13 NPEPPS INPPL1 TRIM24 JADE1 RNF138 PNMA2 SP3 SIX4 MAZ TPM2 DNAJB2 SP1 HLTF SMPD1 BCL2L2 ITGB1 ADAMTS3 SLC12A4 GSE1 CASKIN2 ID2 CYFIP2 NR1D2 UNC119 ENAH UBTF ZIC2 ACADM CDKN1A HK1 MFGE8 FEM1B TBL1XR1 TEP1 MSL1 SYPL1 SAMD11 XPO1 USP34 QSER1 INTS6 MOB1B HEY1 SET CARD10 KCTD15 USP12 PPP1R3E MDM2 FBXO11 CDV3 MLLT10 AGTPBP1 CUL7 USP32 SEC23A LYSMD3 BMI1 KLF11 PARD3 IGF2BP3 GFPT1 KMT5A SKIL RYBP EPS15 KPNB1 FSTL1

Column: 41467_2018_8242_MOESM10_ESM.xlsx-Downregulated_targets-Unnamed_4; 41467_2018_8242_MOESM10_ESM.xlsx-Downregulated_targets-Unnamed_5
Caption: Supplementary Data 3
Genes (111): CMTM6 SLC44A1 HOXA10 SPIRE1 TAB2 LIF ZNF219 MALT1 HEBP2 ARHGEF25 ARID5B ARID1A MAF ACVR2B C6orf62 PTP4A2 TFAP2A SCAF8 PPP4R1 ZDHHC18 CD2AP TBX3 XKR8 MEPCE NUB1 ZNF503 SALL1 ARHGAP5 PNRC1 FOXG1 ANKS6 KTN1 YAP1 SEMA4C NFYB HOXB3 ATF1 PLCL2 CGGBP1 ITPRID2 PPP1R16A DOCK9 PAFAH1B1 GRK3 TRIM8 NRP1 RTKN2 USP24 PRR12 SRC UBE2E1 HOXB9 EPB41L3 ERGIC1 FBXO41 SETD1B FOXC1 H1-0 NR2F2 GOLIM4 ZNF703 ZNF768 C1orf216 DUSP3 TCAF1 DLX2 CAPRIN2 NR2F1 ZNF641 ZNF592 EPHA7 RAB35 FGFR2 BRAF FAM177A1 ITPRIPL2 SEMA6A HOXA9 ZNF282 STC2 ANKRD40 PML AUTS2 MSX2 CNPPD1 PPP4R3A FOXJ2 GSTO1 CLTC LARP6 REV3L ATN1 PFKM PON2 HOXD11 GRB10 MBD6 PJA2 ABTB1 ID4 IRF2BP2 CTDSP2 HOXB6 CERS2 NFE2L2 MAP1S ID3 NREP ZNF318 TNRC18 SAMD1

Column: 41467_2018_8242_MOESM10_ESM.xlsx-Upregulated_targets-hySp5_direct_upregulated_genes; 41467_2018_8242_MOESM10_ESM.xlsx-Upregulated_targets-Unnamed_1
Caption: Supplementary Data 3
Genes (22): CPEB4 REXO1 SH3GL3 EPM2A KCTD13 JUP IP6K2 NARF SLC46A1 RAB11B EMSY KDM7A ARL6IP6 STK25 ADPRS C12orf57 LCA5 ERCC1 ZSCAN2 UBE2H PPP2R3C USP54

Column: 41467_2018_8242_MOESM10_ESM.xlsx-Upregulated_targets-hySp5-zfSp5_common_direct_upregulated_genes; 41467_2018_8242_MOESM10_ESM.xlsx-Upregulated_targets-Unnamed_3
Caption: Supplementary Data 3
Genes (5): HEXIM1 OAZ1 CNTNAP2 FAM117A KLC4

Column: 41467_2018_8242_MOESM10_ESM.xlsx-Upregulated_targets-zfSp5_direct_upregulated_genes; 41467_2018_8242_MOESM10_ESM.xlsx-Upregulated_targets-Unnamed_5
Caption: Supplementary Data 3
Genes (134): WRAP53 RPL3L CFAP43 TNPO2 IDI1 COL6A1 MCM5 DHCR24 CCNL2 PNP EEF1D TIMP3 CKB GCDH BRME1 MCM2 APRT CA2 CDC45 KAT2A SYT2 PIK3R2 ITIH5 PPP1R15A CGREF1 CAPG EPAS1 H2BC12 TRAFD1 RRP12 PELP1 FGFR3 ZFPL1 FN1 ZSWIM8 NIBAN2 DHRS2 STRIP2 H2AC11 ZBTB48 MMP15 HMGCS1 EWSR1 H2AC6 NAPSA HCN2 PFKFB2 HMOX1 H1-2 SHMT1 GPAA1 RPL18A FBF1 GPS1 SHMT2 HIRIP3 TEX19 RTL10 MCM7 RPL29 MCM6 CPLX1 NUBP2 PICK1 RHPN1 TUBB2B SLC1A5 FOSB TRIM28 MVD TUBB4B GAA MPV17L2 H2AX SNAPC4 AURKAIP1 TCN2 SH2D5 ATP1B2 NEFM PPP5C H2BC11 RPL3 RPL28 TSC2 DUS1L COPE RRP1 DNAH3 ADAMTS20 BARHL2 C17orf58 RHOB BMP6 VDR STAT1 H2BC5 TTLL4 TRAP1 COL2A1 HSPA6 EBNA1BP2 HAP1 EEF2 COL26A1 MED29 SNRPB PGLS EIF4A3 RPL8 HSPB8 PIGQ ACAD8 WDR90 E2F2 FADS3 RBBP8 RTN4RL1 CDC25A PAN2 GUSB GLB1L2 POLD2 GTF3C5 HAUS5 PCNA EDF1 FSCN1 FASTKD4 CORO7 FDPS DHX30 PLEKHH3 VAT1
